Paper: PMC4203880
Gene lists read by software from the paper's tables and supplementary files (Rummagene). Names were converted to human gene symbols, whatever the organism studied; row order is not kept.

Column: 12864_2014_6585_MOESM2_ESM.docx-0-Gene
Caption: bull were genotyped with a bovine high-density genotyping array. After quality control, genotypes for 6**2**  Additional file 2: Table S2: Gene content within the segment of extended homozygosity on bovine chromosome 17. The gene content was assessed based on the UMD3.1-assembly of the bovine genome sequence. A total of 14 transcripts/genes were identified within the segment of extended homozygosity. (DOCX 21 KB)
Genes (14): KCTD10 USP30 UNG DAO SVOP UBE3B FOXN4 MMAB ALKBH2 GLTP ACACB MYO1H MVK TRPV4
